Paper: PMC12263950
Source: Rummagene, which extracts columns of genes from supplementary tables. Genes are given as human symbols even where the study used another organism, and not in the table's order.

Column: 41419_2025_7835_MOESM3_ESM.xlsx-批量生存分析P值计算-P-value_of_the_serine_threonine_kinase_gene
Genes (282): MAP4K4, VRK1, DCLK1, CDK5, PAK6, TAF1L, STK3, TP53RK, BRD3, CSNK1G2, RPS6KA4, CLK4, MAP4K1, STK32A, GUCY2D, RPS6KA3, ERN1, CSNK1A1, BRD4, DYRK2, TSSK4, CLK3, SRPK3, MAP2K5, HIPK3, HIPK4, PIM2, TRRAP, ULK1, PIK3R4, MAPK10, MAP2K2, RPS6KA1, PRKACG, STK35, STK38L, DCLK2, SCYL3, PRKAA2, STK25, BLVRA, RIOK1, MYT1, GSK3A, MYO3A, TLK1, ADCK1, AURKB, MAP2K7, SPEG, BUB1, PRKG2, TSSK1B, MYLK3, STK32B, MARK2, STK10, SNRK, AAK1, PIM1, UHMK1, NEK8, MYLK2, TSSK6, NEK4, TTK, GUCY2F, NEK2, HIPK2, STK33, CDKL4, DYRK1A, PINK1, PNCK, NIM1K, SLK, GRK4, MAP2K1, MAPKAPK5, DYRK3, NEK7, MTOR, MARK1, CDC7, SIK2, PBK, BAZ1A, MOK, PSKH1, TLK2, TTBK1, CDK2, COQ8A, CDKL5, NRBP2, SGK3, MAP3K4, MAPKAPK2, CDK16, RPS6KB2, PDIK1L, MAP2K4, AURKC, NEK5, TAOK2, TSSK2, MASTL, CDK12, STK32C, PLK4, CAMKV, MAST1, TBK1, CDK6, DYRK1B, GRK2, SRPK1, BRSK1, CIT, OSR1, STK24, BRD2, PIM3, MAP3K7, MAPK8, DAPK3, MELK, NRK, PAK5, PDK2, RIOK2, PLK2, PAK3, NEK10, CDKL2, DCLK3, STK17B, CDK14, CDK18, MAPK9, SIK3, CDK17, MKNK1, NPR2, GTF2F1, PAK1, MARK3, TNIK, MAP3K19, NEK9, MAP2K6, HUNK, NEK11, GRK5, SGK1, DAPK1, TAF1, ATR, MAST4, CHEK2, STK11, MINK1, PLK1, CDKL1, EIF2AK3, CDK10, GRK3, TEX14, EIF2AK2, CDK8, NPR1, COQ8B, BRDT, BUB1B, LATS2, CDK20, PRKDC, RPS6KA2, PKN3, PDK1, CDK3, AKT2, NLK, BRSK2, DYRK4, RPS6KC1, EIF2AK4, BCR, SCYL1, MAP3K3, TRIM66, CASK, CLK1, MST1, CDK4, LATS1, RPS6KA6, PKD2, BCKDK, PRKG1, GSK3B, CDK15, AKT3, ABR, GUCY2C, STK26, MYLK4, FASTK, CLK2, RIOK3, CHEK1, TBCK, MARK4, ULK4, MAP3K1, MAP3K5, MAP3K2, PKD1, ROCK2, CDK7, MAP2K3, RPS6KL1, CDKL3, VRK3, NEK1, CDK11A, NEK3, SMG1, NRBP1, STKLD1, PKN1, MYLK, NEK6, PAK2, PRKAA1, GRK6, CILK1, STK17A, GCK, SRPK2, ROCK1, GAK, MAPKAPK3, MAK, ATM, BAZ1B, SBK1, PAK4, EIF2AK1, MOS, TSSK3, BMP2K, ADCK5, TTBK2, MYO3B, SGK2, WHR1, PSKH2, VRK2, SCYL2, AKT1, ULK2, PKN2, STK40, HIPK1, PLK3, MAP4K5, CDK9, ADCK2, PAN3, PRKX, MKNK2, PASK, DAPK2, CDC42BPG, TTN, GRK1, RPS6KA5, MAST3, ULK3, MAP3K6, MAST2

Column: 41419_2025_7835_MOESM3_ESM.xlsx-批量生存分析P值计算-Unnamed_8
Genes (385): KALRN, CDK11B, MOS, PKMYT1, GRK1, CAMK2G, TTK, NEK10, BRD2, AAK1, MARK1, MAP2K1, PRKCD, PRKAA1, MAST1, CSNK2A1, PRKD3, WNK2, STRADA, WEE2, TAF1L, MYO3A, NEK3, SMG1, PAN3, PSKH2, MAP3K4, CHEK1, STK11, DSTYK, SLK, CDK12, SCYL3, MAPK10, ALPK3, RNASEL, TRIM66, CLK1, TLK2, CDK10, OBSCN, EEF2K, PLK4, SRPK1, PAK4, CSNK1E, GSK3A, VRK3, RPS6KB2, PHKG2, ERN2, CDK14, OXSR1, PIM1, CSNK1A1, PRP4K, RPS6KC1, ULK2, CSNK2A2, NEK9, STK36, CHEK2, MAPKAPK3, PLK2, EIF2AK3, MAP4K1, STK35, MAPK9, PKN1, ERN1, RIOK3, CSNK1G1, SCYL2, MKNK2, WHR1, SIK3, MAP4K4, TAOK3, MAP2K6, RPS6KA2, PRKAA2, STK32A, SGK2, RPS6KA4, STK40, HIPK1, MAPK4, TRIM24, GUCY2C, MTOR, PRKACG, PDK2, ADCK2, TEX14, GUCY2F, CDK19, NEK2, IKBKE, RPS6KL1, PAK6, SBK1, COQ8B, CSNK1A1L, STK25, MAP3K19, RIOK1, MYLK2, MINK1, CDKL1, CDK4, TRIM28, SBK2, SNRK, PDK3, DYRK1A, CDK18, CDK8, GAK, NEK5, NRK, SCYL1, PEAK1, CAMK4, MAK, PRKCG, PRKD1, CAMK1D, NRBP1, BLVRA, PAK5, STK10, SRPK2, PINK1, POMK, CDC42BPG, TBK1, PAK1, CHUK, PIM3, HIPK3, FASTK, PAK2, CDK6, MELK, PDIK1L, CAMKK2, PRKD2, NEK4, PKDCC, IKBKB, CSNK1G2, CDC7, AURKA, SIK1, EIF2AK2, CAMK1, DMPK, WNK1, MAP3K14, CDC42BPA, STK31, MYLK3, PRKG2, PAK3, AKT1, AURKC, RPS6KB1, GRK3, DCLK1, RIOK2, RPS6KA3, DAPK3, DAPK1, LATS2, MAPK11, MAP3K1, CDKL3, RPS6KA6, BRSK2, TSSK2, RPS6KA5, CDK13, PXK, VRK1, BCR, PRKCE, MAPK6, STK3, ROCK1, PRKDC, PASK, PDK1, STK32B, BRD3, BAZ1A, MAST3, TAF1, STKLD1, CSNK1G3, HIPK4, CDK17, DYRK3, STK38, SIK2, MAP3K8, PLK3, GSK3B, STK17B, HUNK, CDKL4, SPEG, BRSK1, CLK4, TAOK2, SRPK3, DYRK1B, TTBK1, NEK7, PNCK, PKN2, AKT2, BUB1, BMP2K, TNIK, CDC42BPB, MYLK4, ABR, PRKCZ, CERT1, TLK1, ATM, NRBP2, PRKCQ, MAP4K2, NEK8, MAP2K5, TBCK, HASPIN, ADCK5, TRPM6, NLK, PSKH1, PRKACB, TRIB2, TRIO, TSSK6, MAP2K7, CDK9, NEK1, MAP3K5, WNK3, MAP2K4, PRKCA, WEE1, MAST4, STK17A, MAP3K3, CAMK1G, CDKL5, NUAK1, CIT, MAP3K2, MAPK15, PRKX, BUB1B, MAP4K5, MYO3B, ADCK1, CAMK2B, ULK4, BCKDK, STK32C, EIF2AK1, PDK4, HIPK2, CSNK1D, ULK3, MKNK1, DYRK4, TSSK1B, TAOK1, BRDT, PIM2, UHMK1, CDK15, NEK11, SBK3, CDK1, MAP2K2, STK16, MAPK7, CDK3, STK24, CASK, PBK, DYRK2, PLK1, MAP4K3, MAPK8, DCLK3, TRRAP, NPR2, STK38L, SGK3, CLK3, NIM1K, CDK20, TRIM33, NUAK2, GRK4, PDPK1, CDK16, STK4, MARK2, MASTL, CILK1, CAMK2A, NPR1, MARK3, ROCK2, COQ8A, EIF2AK4, MAP2K3, MAPKAPK5, PRKCI, TRIB1, TTN, MAPK13, WNK4, CDK2, PRKACA, MOK, STK26, PRKCH, MAPK14, PRKCB, BAZ1B, ALPK2, SGK1, DAPK2, ATR, GRK5, GRK6, STK39, GUCY2D, TSSK3, ULK1, MAST2, TSSK4, MYLK, MAP3K6, CDK7, NEK6, BRD4, MAPK3, TRPM7, GRK7, DCLK2, PHKG1, GRK2, CAMKK1, MARK4, STRADB, ALPK1, TP53RK, MAPKAPK2, PRKG1, CAMK2D, TRIB3, PKN3, AURKB, CDK5, VRK2, LATS1, MAPK12, CLK2, RPS6KA1, AKT3, MAP3K15, STK33, TTBK2, CAMKV, CDKL2, PIK3R4, MAPK1
